Source: Rummagene, which extracts columns of genes from supplementary tables. Genes are given as human symbols even where the study used another organism, and not in the table's order.

Genes (1823): THBS1, ALDH1B1, TPM1, MRPL30, NELL2, MTIF3, TEPSIN, GRAMD1A, RASA1, HPS1, CUL4B, ZCCHC8, CPEB4, LRRC42, MRPL32, GDI1, SLCO4A1, SNIP1, NDUFB1, IGBP1, SF3B1, TONSL, RMND5A, SLC25A23, RRM1, MTCH2, ZNF576, TSC22D4, CDC42BPB, RBBP9, ATP13A3, LLGL1, ANXA2, EIF4A2, TRIM41, MRPL46, CLCC1, SLC35A5, ANXA5, KIFC3, HMOX1, METTL16, R3HDM4, ILK, RAB9A, CCNL2, BUB3, EME1, BOD1L1, DPP7, ARHGEF12, SREBF2, ANKH, CSPP1, KDM1A, GPS1, RHOF, RAB5C, PICK1, CDK11A, DNAJC11, DTYMK, MINPP1, TMEM165, TIMM50, MPZL1, NDUFA8, RTN4, DENND4B, HLA-A, UQCRB, DHX15, ACO2, C19orf25, TUBA1C, H2AZ1, ZNF202, CNOT8, SPG7, MAP3K4, PCBP4, NOP53, TAF1D, RPL10A, WDR12, RHOT2, PRKAR2B, IMPDH1, NELFE, CARD8, HYAL3, HJURP, CIC, EXOC1, TJP1, CNOT1, COP1, ULK1, MRPL22, VPS51, DENND6A, YES1, GATD1, METTL8, KLHL5, GTPBP2, FASTK, PTPMT1, POLR2F, NUMA1, MAD2L1, CCS, TRA2A, BAG3, PFKL, EVL, SAE1, STK38, SRA1, CNTROB, SGSM2, NARS2, SND1, SMARCAD1, SLC6A8, IMMP2L, GLE1, SNF8, XPO4, TMEM254, ANTXR1, TTLL5, FAM3A, TUBGCP3, NFKBIL1, SETD2, CEP43, PALMD, OSBPL3, SLC25A19, MCEE, HNRNPU, RIF1, GOLGB1, CRLF3, KATNBL1, ABI2, CDK17, POLR3G, IDH1, SKP1, ARIH1, ZNF326, SLC7A6OS, CD46, CAMK1, DBF4, SHMT2, QKI, POLR2D, NXPE3, RPL7A, BCAT2, FAM3C, CAMSAP1, EXOSC9, KDM5C, ARPC5L, ANKRD13C, NUDT1, FADS1, MLXIP, PAPOLA, CHRNA5, RPUSD3, RPL3, EXOC2, PIBF1, TCP11L1, COQ3, CHKB, ING4, HNRNPA1, KIF20A, RNMT, SLC9B2, LTAP1, ARHGAP10, EIF4H, SDC1, NEMF, PRC1, ASPH, DNAJA3, CAST, METTL2A, ZZEF1, APIP, POMT1, IPO9, PRRC2C, MGLL, FLNA, RNF4, ABCC1, NAGK, COQ8B, STAC, GALNT2, PLA2G12A, CDK11B, RPS2, HMGN1, PILRB, TMEM69, WASHC4, XRCC5, MAP4, BLOC1S6, TMEM11, SLC39A13, TARBP2, HSPD1, USF2, CRTC1, CSF1, MCUR1, BSCL2, ERBIN, DNAJC24, PLEKHA5, ACTR6, CCNA2, PLK1, CDKN3, WDR75, RHOBTB1, TRPT1, CTPS1, UNC93B1, FBXO4, TRIM28, E4F1, AK2, CCNB1, GPR108, SEMA3B, GTF2IRD1, SLC7A6, GDA, RCN2, C2CD5, GTF2H2C, CHD1, NUP188, PI4KA, CCNK, YAF2, OSBPL1A, HMG20B, CALU, TCFL5, POMT2, DDX41, SP2, APTX, CSNK1D, MYBL1, KRIT1, BRD3, SYNM, BCL2L13, RHOBTB2, ITGB1, DNM1, ANO6, SMURF1, PDCD2, RAPGEF1, PABIR2, SIRT6, EMP3, SLC12A2, PLOD2, PKN2, SIPA1L1, LRRC41, JTB, TMEM41B, RFX7, N4BP1, PNISR, SNAPIN, KMT5A, SMIM7, NCAPH2, TYK2, USP14, OSBPL11, EVI5, AMBRA1, OXA1L, ZFAND5, DYNLT2B, STRAP, BIN1, ETAA1, RELCH, CCNT2, AKIRIN2, CHTF8, UAP1, SREK1, TANC1, SETD3, THOC3, DNAJC7, NFYC, CNP, CEBPG, OLA1, HDHD2, ATF4, AZIN1, GMEB2, ELP2, RNF44, LETMD1, CCN1, SH3PXD2A, SKA3, DHFR2, AKR1A1, INTS4, COPS2, UPF3A, PNO1, UBAP2L, SLC71A2, PRRC1, MTRR, KIAA1217, PSMD9, RPL22L1, DPM2, CCDC97, SLC35H1, C6orf136, PRRC2A, SSBP4, BACE1, SMC4, SLC25A6, SMDT1, ZGPAT, GLS, SLC39A7, FAM204A, SLC25A37, AKAP8, EIF6, MAN2C1, DENND1A, COMMD4, MIGA2, HSPA9, COPS7A, RFC5, C19orf53, UVRAG, SRSF6, PCGF5, ACADVL, MCTP1, ERLIN2, XPNPEP1, NEK1, SUMO2, THOC1, PFDN6, OAF, MGME1, CXXC1, SLFN12, ATP6V1H, RASIP1, SRSF5, ANKRD10, KLHDC3, URB2, VIM, LRP8, FAM81A, CDK5RAP1, GLI4, ACTB, PPP2R2A, GPCPD1, CENPI, ILF3, MTRF1L, DPH7, GUF1, DIMT1, ANP32B, TLK2, ATP2C1, UBE2C, HUWE1, THOC2, GLB1, SAAL1, SGO1, U2AF2, FLOT1, VEZF1, NCKAP5L, BRPF1, IK, QARS1, ATP6V0A1, SNRNP48, BBS2, PHRF1, FOSL1, EEF2K, SSNA1, TMEM161A, PTMS, POM121, POLG, PAICS, POLE, RPL37A, FASN, DPP3, SLC9A8, CCNG2, IBA57, NOP58, ST3GAL1, RPS5, GLO1, MDFIC, TPX2, TRMT11, CCT4, EXOSC5, PTAR1, TUB, MAT2A, CENPV, GLIS2, TM2D1, RNPC3, ZFAND1, ZNF143, MXD4, PLPP5, ZBTB11, SPAG5, COPS5, SRRM2, RPS3, ANLN, CERS6, ANP32A, RPTOR, PPP2R5A, BMAL1, KIF24, RXYLT1, ELP3, SCAMP3, GNB1, ATP13A1, JDP2, ZC3H14, BBS10, SMARCD1, GRWD1, RPRD1B, TSHZ1, TMED2, NR2C2AP, ERCC2, MFSD1, KAT2A, DPY30, RBL2, DCAF8, EYA4, AIRIM, RBBP6, WRN, RUFY2, RCL1, FOXK2, CUL4A, BCCIP, EIF4G1, PDCL, CDK4, TM2D2, MRPL2, NEDD4L, TYW3, TM4SF1, CHPF2, CIRBP, ANKRD28, MXD1, TRIO, ABHD14A-ACY1, ABCD3, CTNNA1, CTNNAL1, TEDC1, HNRNPA2B1, BLTP2, KRT7, AIG1, RPSA, LUC7L3, PRKAR1B, TYRP1, SUDS3, TLE3, ETS2, TRIM65, COL4A2, BCL3, SEL1L, FLNB, PPIL3, PLEC, EEF1E1, ITPR1, DRC8, NR4A1, SAFB2, STIM2, NOP10, AGGF1, GEMIN2, BRD1, RUSF1, NEURL4, MIDEAS, RHOC, POLR2E, DTX3, FASTKD4, PHB2, REV1, CCDC59, AACS, ENOSF1, DDX6, OPA1, URM1, CAVIN3, PTDSS1, ADGRB2, RFX5, EXOSC10, INTS1, TRIM3, GDI2, YWHAB, SIN3A, SLC1A1, HSP90B1, MAT2B, SRSF2, HYCC1, RFC1, RNF126, MEMO1, RBM39, MAU2, FUS, CPSF6, CAP2, POLDIP3, DUS3L, ACOX1, RPS9, UBA1, NADSYN1, CCND3, CYB561A3, ZCCHC7, SMURF2, UBE3C, BRD9, MRPS15, FAM13B, BPTF, PHF19, SPTAN1, ZNF805, CDCA4, RACK1, ENAH, WDR45, SFXN4, BAMBI, PPP1CC, HMGA2, NFX1, STK16, ARL4C, EWSR1, WIPI2, SLC41A1, E2F3, TBC1D4, DKC1, KMT5B, YIF1A, CMPK1, N4BP3, HDAC5, WIZ, TUFT1, PPP1R16A, BOLA2B, PRPF8, SEC22C, MIMS1, SETD5, FKTN, PPP4R1, UBA5, SHPK, PON2, ZBTB38, FNBP4, MRPS7, WDR5, BTBD2, RPUSD1, TXLNA, PPFIA1, ULK2, RAB28, MUS81, SUSD1, MYO1B, COL7A1, SEPTIN2, ID2, TUBB, RPLP1, KIF18B, RB1CC1, RTF2, HMGN4, AMMECR1L, CDC123, DNMT1, RC3H2, VCF2, DGCR8, KRABD5, EXOC3, CKAP5, TRABD, ZNF200, MICAL1, LGALS1, PSMA2, CBARP, DYNLT1, DPH5, BABAM1, UFD1, PRELID3B, FUBP3, COG3, INO80E, USP34, COPS6, TMEM50A, ENSA, POLB, APEH, SPATS2L, CYTH2, IPO13, DIDO1, RAB18, TNFAIP2, ATXN2L, PCM1, MRPL37, IGFN1, CLASRP, ACTR1B, IVD, OXR1, PIAS3, STS, ZMYM4, DKK1, EIF4A1, CMTM3, SMAP1, MRI1, TOR3A, MET, PRP4K, GTF2H2, TARBP1, ADRM1, SPRY2, GLIPR1, HM13, RRP7A, KLHL21, SPAG9, PRKDC, JADE1, FAM174A, GBA1, CNTRL, RWDD2B, GLYR1, HPCAL1, TREX2, CDKN2AIP, SLC23A3, ATPAF1, RPS25, APOLD1, HNRNPH1, RECQL4, CSNK2A2, MACROH2A1, MPRIP, ERP44, SHQ1, NDUFS8, CENPS-CORT, SELENOW, TUBB6, USP19, PFDN1, ZC3H7B, TELO2, DPF2, NUDT15, JMJD4, DELE1, STAG2, TIMM17B, KLHL2, UBE2Q1, USP48, TAB2, SMARCD3, FNTB, CACUL1, PDLIM5, ASPSCR1, LAMB1, USO1, MINDY3, VPS4B, PDGFRA, DDA1, DESI1, ZNG1A, B4GALNT1, WDR77, RDH10, LARP4, HDDC2, PSRC1, PLEKHM2, STOML2, ATP1A1, PDZD8, CDC42EP3, SRSF4, SEC16A, VEZT, RANBP2, ATP11B, PRKCSH, HMGCS1, RTEL1, RHBDD1, TIA1, DMAC1, C22orf39, SBNO2, SRM, ERMARD, HAGHL, SNRK, PRR11, MED6, ATP5MK, DPY19L4, ACOT8, DNPEP, SELENOM, MAPK6, CREB3, FTSJ1, TXN, ALG1, PATL1, HIPK1, TCERG1, UMAD1, GRAMD2B, PHC3, SLC4A2, TP53BP2, TNPO1, RPS16, SKA2, SDR39U1, FOXP4, DLG5, THSD4, DNM1L, EML3, IMPA1, OCIAD2, UIMC1, ELP6, B3GALNT2, GOLGA4, CLN3, MCM10, ANAPC5, CYB5R4, ZSWIM6, TPRA1, GGA2, ETFB, CCT3, TGFBI, SPRING1, PRDX5, ZNF100, DEGS1, EED, MRPL3, SRP19, HSCB, FAM168A, ESYT2, UNKL, LY6E, CTSA, B4GALT3, HNRNPH3, RAN, KIF21A, ZNF638, DCAF10, ABCA1, FTSJ3, CD151, JUP, RPL41, FAM91A1, PSME1, FLYWCH1, TESK1, FYTTD1, PHF3, ZNF362, PANK1, BEX3, PCID2, SEMA3D, SIRAL1, RPL21, DBP, FDX2, ALG3, RTN3, PDCD6, TRIP13, TIAL1, ATP6V0E1, WFS1, PDF, ZNF337, CS, MRPL19, SNX25, CDK16, ARMCX2, P2RX5, PTOV1, CLPTM1L, RRP12, UQCRC1, TOX4, GPC1, FXYD5, TEAD1, EXO1, CHID1, FERMT1, CALM2, FLCN, CCT6A, E2F4, TOR2A, RANGRF, P4HTM, FAHD2B, AUP1, ATOX1, LCMT1, ATP5F1B, TATDN1, UBC, CHD2, MTO1, VPS35L, QTRT2, POC1A, HCFC1R1, ACTR3B, YTHDF1, TMTC3, ACADSB, RPL23A, ANAPC1, NBAS, MARS1, SREK1IP1, MCTP2, PDP1, RSBN1L, MRPS18A, IVNS1ABP, NSMCE1, YEATS2, EEF1AKMT3, COX15, SRPRA, MEST, IREB2, DNAJB6, ERGIC3, WDR90, TMEM39A, MED23, DAD1, ZNF664, CENPK, GMPR2, PSAP, CNTNAP1, GOLPH3L, NCBP2, VDAC3, HNRNPC, DDX51, WDR27, ATG13, TMEM181, CDC20, TMEM192, MYC, STEAP3, CBS, DUSP11, ANAPC2, FIS1, SUN2, PSMB5, ZC3H18, SLC31A2, TOP2B, LARP1B, CANX, NIT1, PACSIN2, COPB1, SAT2, TBC1D9B, TM9SF3, CCDC125, TBXT, PELP1, NDRG3, SULT1A4, PIEZO1, APRT, SMG1, PKP4, FMNL1, HGH1, ENTPD4, SDCBP, GINS3, CENPT, UTP14C, ARMC8, PAM, ABCE1, DCUN1D5, TAF6L, TTL, LIN9, TMEM168, STRADA, MYO10, TOP2A, CMC4, NCOR2, PDGFC, HSPA8, MON1A, PTCD3, BZW1, DAPK3, MPHOSPH8, SLC33A1, ZNF398, GRHPR, KLF6, DCUN1D4, IFT20, CEP295, MBD1, ARFGEF1, METTL3, RPS19, LYPD6, RPL10, STAT6, GATA2, JMJD8, LMO7, CPSF1, JMJD1C, TTLL4, WASHC2A, EIF2S2, TMEM68, HEATR6, ARHGAP12, TAOK3, MAP2K6, USP10, ALDOA, DDIAS, DENND2B, SRGAP2C, ITGB1BP1, RP2, LAMA5, TPM3, HTD2, FUZ, CRTAP, MCPH1, MYO6, CAPN2, NRBP2, FOXN2, DDX23, TUT7, FBXO34, STRN4, EMC2, PINX1, CDC16, NUP98, TRMT1, CCDC6, TMEM179B, ZNF226, L3MBTL2, CCDC77, TMEM250, TXNDC17, OSMR, CPAP, DGUOK, POLQ, MFHAS1, SRFBP1, GULP1, SNRNP200, RASAL2, LPCAT1, FANCG, NGLY1, VMA12, SMIM8, FTO, NUP214, RPS3A, UBE2I, DVL1, PSMB7, BAG2, IMPDH2, XRCC6, S1PR1, PHKG2, PAXBP1, OTUB1, KIF13A, AOPEP, DCTN3, FBXO22, CDC34, DDX39A, RHOT1, PITRM1, PSMB4, GFUS, QTRT1, SFT2D1, MLLT3, DNAJB12, NHEJ1, FNDC3A, MGA, BECN1, CENPO, NIPBL, LSM6, FAM220A, RRN3, TEFM, MITD1, NAP1L1, C18orf32, MCFD2, XPO5, NARS1, PPM1E, CAAP1, MALL, FAT1, RUSC2, NDUFV1, PRPSAP2, DGAT1, PMP22, TBC1D31, COL4A5, TASOR2, SMYD3, CLK1, YTHDC1, RUVBL2, PPP6R1, TUBG2, RABAC1, STX2, FDPS, NFATC4, LRWD1, CHAF1A, TRAF4, TMEM44, MELK, LNPEP, DIS3L, PHF8, B4GALT1, SLC1A5, VPS41, MFF, ARID1B, INTS11, DEF8, CNNM2, SELENBP1, ROBO1, EXOSC2, NUMB, AP1G1, TTC39C, TNIP1, CREBZF, DBT, ZSCAN32, REX1BD, ICMT, TOR1AIP1, UGP2, CPNE2, SMN2, UNC50, RGCC, DDX5, ZNF512, EMC4, CYRIB, ZSCAN31, SLMAP, BORA, ANO10, ILF2, WWP1, STAG1, PGAP2, ANP32E, ATG7, PRR14, SIN3B, TIMM10B, ANXA7, DUS1L, PLAGL2, ITGB3BP, NFYA, FKBP10, NDUFV2, RABEPK, CPNE1, ARHGAP4, PPRC1, NOCT, SLC19A1, SPOP, FUOM, RNF213, PANK3, AURKB, CMC2, SUN1, ZNF692, STRBP, MAP3K7, AGK, BRF1, APPL2, INTS3, PDE4D, CHCHD7, ARHGEF10, LYRM7, KIFC1, RBM26, CIZ1, CCNC, PLEKHJ1, LCLAT1, MTMR10, MOGS, ARF1, RALB, MLF2, COCH, SPOUT1, PIAS2, DDX19A, SH2D2A, CTDNEP1, DAB2, SECISBP2L, PRPF39, TECPR2, SLC20A1, PARPBP, VKORC1, GAL, C11orf24, PIP4K2C, RPUSD4, PRMT7, AP5M1, GATAD1, RETREG2, C1orf52, CLSPN, ITFG2, DPH1, SPTBN2, DDAH1, SSR2, TNPO2, TLE1, HSPA13, ATRIP, TTC17, TOMM34, EIF1AX, STARD3NL, MAP4K5, WNK1, INTS8, PTPRM, AURKA, IFI27L1, POLD1, NT5C2, UBE2F, LGALS3, NAA38, KDM4A, PTPA, USP13, CBX8, IKBKB, CWF19L1, PCBP2, ITPRID2, HEATR1, MSANTD3, NELFCD, PRKAR2A, CELSR3, OXCT1, ZFHX3, MGAT4B, MARCHF6, PRPF31, GIT1, SLC75A1, IMMT, INPPL1, GPATCH4, ARL6IP5, AGFG1, ELF2, NOC3L, HIF1A, ERI1, KXD1, DHX40, UBR4, MOV10, EXT2, FTH1, DROSHA, NAF1, CIAO3, PICALM, RTCA, NPIPA9, RBM5, HIRA, SZRD1, MRTO4, GMPPA, BMP2, QSOX2, NHP2, PXDN, TASOR, DNAJC12, MCAT, RPL13A, TAX1BP3, EIF4B, PSEN2, FANCC, WDR41, NUTF2, ELOC, CARM1, ATRX, CNOT6, HNRNPK, MECR, JAG1, NAPRT, NEK4, TPT1, USP38, ARMC10, ZC3H15, PPP2R1A, FYN, LRRFIP2, TSLIG2, IPO11, KNTC1, NUSAP1, SF1, MATR3, PYCR1, B3GNT2, TMEM87B, FERRY3, PLK4, DHX57, ATF5, KLC3, BAG1, CPNE7, NBR1, ARAP1, PDLIM7, CERS2, CDC27, ANAPC16, RDH11, PBXIP1, PCNX3, SLC38A10, NAA25, VPS72, HSF1, HMGN2, CLPTM1, BIN3, EPRS1, IDH3B, DCAF7, UAP1L1, NME1, IL7R, MIS18BP1, POLR1A, MAPK12, HNRNPL, TPP2, PLXNB2, IQGAP3, SDHA, PIP4P1, PSMA4, SCARB1, ATP5PB, PPP3CB, PIGG, GTF3C1, ACAP2, TEAD2, ASCC2, KRT8, PIK3R2, NDUFAF5, CD55, ABCA2, MARK3, ANKHD1, TANC2, ZDHHC16, RPL27A, PPP6R3, TCF25, GLA, CAMLG, ARMH4, HENMT1, GPI, METTL1, SH3PXD2B, EHMT1, MRS2, TRA2B, FASTKD3, LZTR1, GIGYF1, NFATC2IP, ORC2, PMCH, EPC2, MED1, UNC13D, ANKRD49, LARS1, ST7, PEX7, IMPACT, COPB2, NUDT6, EIF4G2, CCND1, NECAP2, EI24, AP1M2, TOM1L1, DHX37, TBP, PET100, PKD1, ZNF714, ASB8, RACGAP1, GBA2, TPR, GABARAPL1, CLK4, ADAM15, SNAP23, C2CD3, ZNF232, RELL2, NT5DC2, HMGN3, NOC4L, MAP4K4, COPS3, TRIM4, SKP2, STRIP1, GIGYF2, ARHGEF1, MTURN, PRKAG1, PRPF4, ARRDC3, SNAPC3, PDIA5, MGAT5B, RBM3, COQ4, UNC45A, IFRD2, CUEDC1, NPEPPS, EDC3, GLUL, MLLT10, ZBTB40, FKBP11, NECAP1, POP5, SUPT5H, GCSH, NDOR1, FBXO3, TGFB1I1, LRP3, TRAM1, TFPI, YARS1, RGL1, OCIAD1, LRP11, LEMD2, DENND5B, SRI, TFRC, MIX23, ATP5PF, TOMM7, SNU13, RANBP3, FCMR, ZC3H8, NECAB3, SRP54, RPL13, IFT122, RPS21, MXD3, TYMP, CTDSP2, PGM2L1, ZFYVE9, PFKP, NAXD, CD47, PDCD5, ZNF512B, LARP1, CEP95, SMARCAL1, APH1A, SCLT1, PIN4, CHD7, HES1, STUB1, PTGES3L-AARSD1, NUP160, BCAM, FBXL19, YY1, TSC22D1, NEK9, SLC17A9, SRRM1, CABLES2, FOXRED2, SCYL1, GPAA1, FLOT2, UHRF2, BCL2L2, PELI2, DDX11, ADAM9, MAZ, DYM, ITGA6, FAM219B, NOP2, PALM2AKAP2, TOE1, PIGS, COG8, OCRL, ATG9A, HAPSTR1, FAM107B, DFFA, PSME3IP1, PDE5A, HINT1, RBM28, ZFPL1, PHIP, RHBDD3, CREM, NDEL1, RCC1, G6PD, RABGGTB, TMEM258, TMBIM6, CLK2, OAZ1, MFSD12, CUX1, TNRC6A, METTL5, ABCC3, RALGAPB, PSMG1, LTBP1, PRKRIP1, GLRX, FANCD2, SHTN1, PAXIP1, TMEM120A, PRPF18, TUSC3, CDKN2C, TAPBP, PDLIM2, OSGEP, CSE1L, ARFRP1, PCYT2, NMT2, LRCH4, ST6GALNAC4, CEP55, DHODH, NPIPA6, OSBPL5, GMFB, IFT22, MBNL1, WARS1, KPNB1, KTN1, NKIRAS2, AHRR, NADK, LSM14A, RNF114, SAR1A, MORF4L2, GABPB1, AREL1, SURF4, RPAIN, HMBS, SLC16A3, ADAM10, PDE1A, KDM3A, SMOC1, EIF3H, ABHD14A, ETS1, CENPE, RAB22A, SEH1L, CYB5R1, PIMREG, CBY1, ARRB2, RHOQ, CPSF7, DMPK, GRB2, FYRD1, RRP36, PRPF6, RNF217, CEP72, SFSWAP, BCL2L12, FBLN1, MICALL1, SYNGR2, RNASET2, SGMS1, BCAS4, MUTYH, SLC3A2, MPP2, PNKD, H2AZ2, NCBP3, BPNT1, ANAPC15, ZFAND2B, KCTD9, SLC25A36, TATDN3, AAAS, ITGB5, SYMPK, SH2D4A, MMADHC, HGS, PRXL2C, IPO7, IQCB1, BLOC1S2, PGPEP1, RAB11FIP1, NKTR, PHF12, ANKRD13B, MED14, GDAP2, TNFRSF21, TRAP1, NOL8, GATAD2A, ENO3, ASXL1, POLD3, GCN1, PHTF2, SNX14, RPL26, SLC29A2, CDC25A, SUGT1, SLC10A3, GSTP1, FMR1, SPOPL, TMEM184B, HMGB2, CENPP, CEP170, SORBS3, TKFC, URB1, NT5E, MRPS18C, ARL14EP, ASPM, SENP2, MTDH, DPYSL3, ARHGEF39, MCOLN1, SNX5, PCNP, CHURC1, CIB1, RMP64, SOCS5, PDCD7, GTF2A2, LTBP3, ZNF587, EDEM2, NME1-NME2, UBAC1, RABL3, PRMT2, RPS8, WDR83OS, NOLC1, GANAB, SYBU, ZNF598, ITGAE, CREB1, PPHLN1, SEPTIN7, DDX42, CSTF3, PANX1, TMEM259, AKAP11, PEX2, DAXX, KNOP1, CCDC127, SON, BOLA3, PDCD6IP, FAM120A, ATXN2, B4GALT7, TMEM126B, PARK7, NOP16, CTNND1, WDR11, HARS2, TARS2, TXNRD1, MSL3, STIL, CRKL, RPS7, FANCL, DONSON
Column: pgen.1011363.s007.xlsx-S7_Table-Unnamed_2

Genes (1833): FAM168A, DHODH, CARD8, GLRX, NFYA, DPY30, CPEB4, PDCL, GFUS, KATNBL1, NOL8, ASCC2, GAL, SRSF4, ZDHHC16, H2AZ1, OXR1, BCAM, BORA, PRRC1, DELE1, SNX25, GDI2, ELP6, TMEM69, ATP5PF, TGFBI, ANKRD49, CIAO3, LMO7, FMNL1, TARS2, TMEM165, EVL, FOXRED2, LSM6, SLC25A6, CSF1, ADGRB2, KLHDC3, HNRNPK, PCNX3, ATXN2L, PPP6R1, RHOBTB2, AP5M1, ARHGEF1, TBXT, PPP1R16A, SH2D4A, LGALS3, NT5DC2, CLPTM1L, HIRA, DROSHA, MRPL3, DENND1A, PAPOLA, MRPL2, ZZEF1, PSMG1, CDK11B, SELENOW, TUT7, RWDD2B, PCID2, DMAC1, PSAP, PLA2G12A, TOE1, TMEM11, RPL27A, SGSM2, AGGF1, SP2, B4GALNT1, POLR2D, ANO6, NDUFS8, CDKN3, HDAC5, PANK3, THOC1, IBA57, GLE1, C1orf52, RFX5, SZRD1, SF1, UBE3C, CLPTM1, PDCD6IP, ULK2, STS, TRIM3, HNRNPU, KIF13A, WDR5, ARHGEF10, UBAC1, UBE2I, MICAL1, UBE2Q1, RANGRF, GTF2A2, PSME1, TARBP2, ZNF232, E2F3, GMEB2, RTN4, CDC123, TNPO2, SH3PXD2A, RASA1, RPS3A, HLA-A, PHF12, SDC1, SKA3, GINS3, NFX1, TARBP1, UNC13D, FOXK2, ZFHX3, TUSC3, LGALS1, CPAP, ANAPC16, DNMT1, TEAD1, PEX2, TKFC, COPS2, RHBDD3, SLC4A2, EME1, AHRR, STEAP3, KIF20A, RAB18, PNKD, CCND1, PHB2, PELI2, DPYSL3, HARS2, COG3, ANKRD13C, SKA2, EIF4B, ERLIN2, EPRS1, NUP160, ZC3H8, ATP13A3, CCNC, DHFR2, CENPP, INPPL1, SPOUT1, CSTF3, BRD1, FCMR, CREB3, DENND2B, ZC3H7B, MXD3, CHURC1, WDR12, WASHC4, PGPEP1, PDCD5, ATG7, MYO6, PCBP2, NOP53, UGP2, TAB2, SPTBN2, TTLL5, CPSF6, UNC50, MCAT, LRP3, WFS1, FUOM, TMEM181, RGL1, FAM174A, IQCB1, TATDN3, TAF6L, FYN, SRP54, TUBB6, PPFIA1, NUSAP1, ILF3, IK, SURF4, ASPM, EIF2S2, PRMT7, ARMH4, UVRAG, ATP6V0A1, SEL1L, PRKAR1B, DDX6, OSGEP, SEPTIN7, POLD1, PITRM1, ATP1A1, SNF8, SETD3, IMPA1, SNRK, CHTF8, ASPSCR1, ITGAE, TYMP, USP38, RNPC3, DBF4, ARMC8, GTF2H2, SETD2, SPAG5, CSNK2A2, ANAPC2, EXO1, BMAL1, TM4SF1, TBP, FASTKD4, NFKBIL1, GMFB, KIF24, LRP8, LYPD6, AKAP11, BAG1, ZNF587, BCL2L2, SDR39U1, ARL14EP, DNM1, PFKL, ASXL1, GGNBP2, RHOC, IPO11, FNBP4, TAX1BP3, ARHGAP11B, CTNNAL1, DAXX, RELL2, XRCC6, VEZT, NOP10, CIB1, RRP36, ST3GAL1, CPNE1, EED, CENPO, ARHGAP10, ZBTB40, ERP44, CSNK1D, SUSD1, GTF3C1, FLYWCH1, AIG1, C19orf25, DDX41, ELOC, NGLY1, USP34, DENND5B, RNF114, CPSF7, PFKP, ATF4, CEP95, ST6GALNAC4, RHOBTB1, GDA, PANX1, KRT8, NAF1, DPH1, PRPF39, STRADA, TNFRSF21, ZC3H15, ZFAND1, GRAMD2B, ZBTB38, SMYD3, HMGN1, CCT6A, POMT1, URB1, DUS1L, EMC2, SLC71A2, DAD1, NRBP2, ATOX1, KMT5B, KMT5A, BAG2, PRKRIP1, TRA2A, SRGAP2, DDX23, TASOR2, NR2C2AP, VKORC1, ADRM1, PEX7, PLEC, MRPS15, FAM107B, DPH7, SNIP1, NDEL1, CLK1, LUC7L3, SBNO2, FTO, MED23, RFC5, GIT1, SENP2, UQCRC1, THSD4, RBM28, COPS5, ANKRD10, PHKG2, SRRM1, ARMC10, TM9SF3, EDEM2, AMBRA1, NCBP2, BBS10, NAA25, PATL1, FANCL, PPRC1, PHF19, NEK1, MIGA2, HMG20B, STAG2, HSP90B1, ABCA1, ATG9A, TRAF4, NOC4L, AGFG1, WDR45, YWHAB, ABCC1, CMC4, KRIT1, PET100, PICALM, DDX11, LARP1, BRD3, CCNK, CHRNA5, BLTP2, CYB5R1, CNNM2, IMPDH1, RPS7, HNRNPH1, MRPL30, SRI, CDC42EP3, DDX19A, CCT3, RHOQ, FUBP3, OTUB1, CCDC59, ARF1, MRPS7, NOC3L, HNRNPA1, WDR90, STK38, ADAM10, ATF5, ALG3, GIGYF2, INO80E, TMEM184B, LRRC42, SIRT6, MAU2, ATP6V1H, CAP2, ANAPC15, KRT7, CENPE, GLIS2, POLDIP3, STK16, PABIR2, HPCAL1, FLNB, TNPO1, USP48, CENPK, GRHPR, ANP32A, GPCPD1, MGME1, FERMT1, DBP, FAM120A, CRLF3, PXDN, DHX40, NAP1L1, SLFN12, DDX39A, DUS3L, MGA, TPT1, FAM13B, OAF, HDDC2, BIN1, DDX5, ZC3H14, SULT1A4, NUMB, TECPR2, KIF21A, HGH1, SLC16A3, PRKDC, AK2, PAM, ITGB3BP, TYRP1, DTYMK, KLF6, PLAGL2, SMG1, EXOC2, ATP6V0E1, RPL22L1, DPP7, RFX7, PSMB5, ESYT2, RPL26, FKBP10, ERMARD, SIPA1L1, MCUR1, N4BP3, NELFE, LAMA5, PDE5A, PSEN2, SYMPK, STAC, TANC1, AACS, NUTF2, KIF18B, MAZ, R3HDM4, PSMB4, TCF25, TASOR, DHX37, SCYL1, TEPSIN, PANK1, DUSP11, MEST, SEH1L, DFFA, RTN3, TMEM50A, LTBP3, SLC39A7, CEP72, PDLIM2, WIZ, MCPH1, PLOD2, TXNRD1, CBS, PHF8, UBE2C, HEATR1, ANXA7, PMP22, CDK4, RPUSD4, MAN2C1, ZSCAN32, BOLA3, ACTR1B, NECAP1, PRKAR2B, IREB2, NBR1, SGMS1, PHTF2, KRABD5, UAP1L1, CEP295, IFRD2, CDK5RAP1, POM121, COQ8B, NAXD, CHD7, PKP4, TMEM161A, ANXA5, FXYD5, ZNF398, SLC1A1, RBBP6, PSMB3, EIF4A2, INTS3, DNAJC24, GPAA1, EXOSC5, WWP1, IVNS1ABP, STRBP, NHP2, BACE1, CDC27, RPS16, SH3PXD2B, PGM2L1, XPO4, CEBPG, GLIPR1, POLR2J3, EIF4G1, SLC9A8, LARP4, ANP32B, ANKRD13B, GATA2, TBCE, IFT122, SMURF1, COPS6, KPNB1, TUBG2, MCFD2, HJURP, RRP7A, KDM3A, POLB, CBX8, POC1A, TUBB, LARP1B, NDUFB1, UBC, NARS1, NCOR2, SLC35A5, FTH1, PRELID3B, CRTC1, RUFY2, HIPK1, ALG1, SRPRA, SKP2, C22orf39, PKN2, PSME3IP1, FAM219B, NDUFV1, POM121C, PRC1, PPP6R3, METTL2A, MON1A, NEK4, GLB1, SSBP4, SLC6A8, PSMA2, JMJD8, ARHGAP4, HMGN3, DCAF8, EIF4H, THOC2, RMND5A, N4BP1, EIF4G2, C18orf32, PARPBP, STARD3NL, ASPH, DPF2, PILRB, RDH11, SMARCD1, RPS5, POLR1A, RCN2, TMEM120A, TAPBP, QTRT2, RPLP1, MLLT6, MTRF1L, FANCG, ABHD14A, TOP2A, PRPF31, ATXN2, CREBZF, RPL23A, FAM3C, TOX4, ORC2, NUDT1, COPB1, TXN, PRKAG1, DCAF7, SAR1A, STIM2, MBD1, PRPF18, GNB1, APOLD1, SLC29A2, TRPT1, GTF2IRD1, PRPF6, PIP4P1, PMCH, LNPEP, MTURN, IMMP2L, TOR3A, NUDT6, EHMT1, ITGA6, RAN, CIRBP, BCL2L13, HIF1A, FIS1, KCTD9, TLK2, PCM1, MET, ZNF143, FBLN1, TIA1, ARHGEF12, CERS2, ILK, ENTPD4, SAFB2, LCMT1, MUS81, MEMO1, SLC75A1, PDP1, FAM220A, SEMA3D, DNM1L, HYCC1, PLPP5, GSTP1, TBC1D31, ACADSB, BRF1, CAST, UHRF2, NUP188, B4GALT1, ING4, MIS18BP1, NFATC4, AKR1A1, CKAP5, STRAP, AZIN1, PDGFRA, TGFB1I1, RALB, ACOX1, BTBD2, TOP2B, WARS1, RUSF1, HSPA9, RABGGTB, SHTN1, APH1A, MIDEAS, ITPRID2, PCNP, NPEPPS, E2F4, XPO5, NIPBL, WIPI2, FUS, MCOLN1, HCFC1R1, DNAJC11, FOSL1, CCS, ARFGEF1, TSLIG2, YAF2, TPP2, PTDSS1, OLA1, LTBP1, UBE2F, NT5C2, CAAP1, MYO10, INTS11, UFD1, NADSYN1, WDR83OS, ANKHD1, MAPK12, CDC25A, SUGT1, MUTYH, MAPK6, FBXO34, TELO2, PRDX5, RGCC, MRPL19, SMIM7, SEC22C, JADE1, SLC10A3, RRN3, NKTR, FKBP11, PIBF1, DEGS1, PIN4, MINDY3, SLC25A37, OPA1, KDM5C, NOP58, CLCC1, ZNF512, TNRC6A, GPI, BMP2, LEMD2, XPNPEP1, IGBP1, ATRIP, ZFPL1, BZW1, NDUFAF5, EEF1E1, AAAS, RNF126, CS, HEATR6, TSC22D4, SREK1IP1, CDC20, USF2, SCARB1, LCLAT1, TMEM126B, DEF8, MRTO4, SCLT1, REX1BD, B4GALT7, NARS2, DDIAS, ITFG2, MPP2, TRIP13, SPATS2L, SUDS3, SRM, MGAT5B, MRPS18C, RBM39, ATG13, ANKH, EMC4, RIF1, POLE, AKIRIN2, BOLA2B, PLEKHA5, SPTAN1, ALDH1B1, ZFAND5, CBY1, FASN, GTPBP2, SFXN4, PACSIN2, TMEM41B, ATP11B, JMJD4, APIP, OAZ1, DYNLT2B, KTN1, ARHGAP12, TOR1AIP1, MTRR, SLC1A5, HNRNPH3, CPSF1, TMEM179B, FLCN, RPL7A, IMMT, NDRG3, OSBPL5, PIEZO1, PRR11, NCBP3, STIL, DIS3L, COPB2, GOLGA4, SIN3A, ST7, PTPMT1, ANTXR1, JAG1, PSMA4, ADAM9, IPO7, DDX42, EEF2K, MALL, MLLT3, MFHAS1, KDM1A, OSBPL3, SHMT2, CUL4A, MCM10, H2AZ2, STOML2, KXD1, PALMD, BCL3, EXT2, GLA, FBXL19, AMMECR1L, KIFC3, KNOP1, MRPL37, RTEL1, RPS21, HES1, EWSR1, MIMS1, DDX51, ZNF598, IFT20, DGUOK, RMP64, RRM1, SUN2, HNRNPA2B1, RPSA, ZC3H18, PIP4K2C, SNRNP200, CERS6, TTLL4, CUX1, AREL1, RPL21, GOLGB1, SNX14, ETS2, FBXO4, NADK, CAMK1, VPS51, SND1, CNTRL, GATAD1, HSCB, SSNA1, MORF4L2, NPEPL1, EXOC1, ZNF576, ANKRD28, MED1, MED14, CD46, SSR2, PYCR1, MLLT10, ITPR1, TXNDC17, IMPACT, COL7A1, CUL4B, OCIAD2, CDK16, GBA2, RPUSD1, MPRIP, POLR2E, NXPE3, GULP1, CCNG2, SAT2, OSBPL1A, MAP3K7, RANBP3, EIF6, CALM2, SMDT1, VPS4B, ENAH, BIN3, CLK2, REV1, CYRIB, GATAD2A, HSPA8, COL4A2, NECAB3, PDCD6, NELFCD, NR4A1, AIRIM, SRGAP2C, CAPN2, PFDN6, CENPV, CNOT1, PRPF4, WNK1, SLC39A13, RBM5, TONSL, MTO1, UBAP2L, NEDD4L, MECR, DCUN1D5, SRFBP1, ELP3, TMEM192, NOP16, NBAS, APPL2, CSE1L, RAB11FIP1, TRIM28, DIMT1, MRS2, NFATC2IP, POP5, C6orf136, SLC31A2, CDK11A, IL7R, IKBKB, GUF1, RHOT2, TYW3, FKTN, RPL13A, EYA4, P4HTM, DBT, CNTNAP1, ACO2, BECN1, KIAA1217, CAMSAP1, ASB8, CRTAP, MXD1, YEATS2, EML3, RPTOR, PDZD8, MAP2K6, RABEPK, NHEJ1, SFT2D1, QKI, GTF2H2C, TMEM39A, MSL3, ATPAF1, RFC1, LARS1, PPP4R1, IQGAP3, RUVBL2, MXD4, PLK1, MTCH2, TPM3, YARS1, GDI1, EIF3H, MFF, GPR108, FOXN2, SMAP1, AURKB, CDC42BPB, DENND6A, DMPK, TBC1D4, DNAJB6, G6PD, SCAMP3, FYRD1, HAGHL, KLC3, ABCA2, AP1M2, TRIM4, ZGPAT, HENMT1, NCKAP5L, RPUSD3, MYC, CHAF1A, COPS7A, CCDC6, TM2D1, SHQ1, IPO13, CCDC125, IDH1, PPP1CC, TMEM168, YY1, FAT1, TTL, SRSF2, CHPF2, DHX57, NUDT3, ROBO1, JUP, YES1, CNOT6, LPCAT1, PLEKHJ1, SLC25A23, ENOSF1, CELSR3, PIMREG, NDUFA8, FADS1, ZNF714, NELL2, HMOX1, SMARCAD1, HMBS, BCAS4, FNDC3A, TUB, SETD5, HSPA13, PAICS, PICK1, RELCH, PPIL3, LSM14A, CD55, ZNF8, MCTP2, U2AF2, CMPK1, TYK2, DKK1, L3MBTL2, CLK4, PSRC1, TMEM44, COX15, POLD3, ZNF100, GCSH, ARL4C, TPM1, WDR27, SMARCD3, HSF1, MYO1B, SORBS3, ABHD14A-ACY1, SMURF2, FNTB, TMEM254, HAPSTR1, SYNM, TRIM65, SLC7A6, DPY19L4, DNAJA3, ITGB1BP1, BBS2, MRPS18A, COCH, CIZ1, CDC34, PPHLN1, CHCHD7, RHBDD1, FDPS, ABCD3, CNOT8, MAP3K4, RACK1, EDC3, ZSWIM6, FMR1, MYBL1, PRMT2, CYTH2, HDHD2, KDM4A, TMEM258, FAM91A1, SLCO4A1, CALU, CDKN2C, AP1G1, PDE1A, ITGB5, SEC16A, NAPRT, CTDSP2, DNPEP, DNAJC7, ATP5PB, HMGN4, PRXL2C, GLUL, NKIRAS2, TUFT1, EMP3, OSMR, FASTKD3, COQ4, CCN1, TUBA1C, CYB5R4, TBC1D9B, TCFL5, RNF115, NOP2, RHOF, WDR41, TRAM1, RNMT, QSOX2, CDK17, B3GALNT2, ACTR6, URM1, POMT2, MPHOSPH8, CTNNA1, CENPT, CACUL1, SNRNP48, CSPP1, PAXIP1, PPP2R2A, NEURL4, ICMT, RACGAP1, POLG, SDCBP, UPF3A, PFDN1, PHRF1, PLXNB2, TTC39C, PTPA, SHPK, CHD2, UBR4, SLC25A36, DLG5, KNTC1, TMEM259, RPS19, DCTN3, BABAM1, PDCD7, GRWD1, FBXO22, ZNF692, COPS3, SH2D2A, FAHD2B, SRSF5, SRRM2, CREM, P2RX5, SLC23A3, PDIA5, GABARAPL1, ERI1, SLC25A19, TCP11L1, PRRC2A, METTL8, RCL1, HMGB2, BSCL2, SLC38A10, TXLNA, SLC35H1, RNASET2, RBBP9, BCCIP, GLO1, GRB2, ZNF638, FANCC, CUEDC1, CEP170, RAB22A, RRP12, ZNF362, TOMM7, SPOP, IMPDH2, PARK7, HUWE1, MARCHF6, DRC8, SOCS5, ERGIC3, RABL3, ABCC3, MGLL, UAP1, ULK1, PDLIM7, HYAL3, MINPP1, RPAIN, PRPSAP2, DPM2, IFI27L1, KLHL21, SRSF6, RAPGEF1, SIN3B, COMMD4, DYM, ARAP1, CCNA2, EXOSC2, SLC33A1, FTSJ3, CPNE7, HGS, GMPR2, CABLES2, RPS2, VMA12, NDOR1, RPS25, BLOC1S2, LRRFIP2, SRP19, AKAP8, WDR11, ATP5F1B, LYRM7, TMEM68, ITGB1, PBXIP1, SNAP23, DVL1, RASIP1, ZCCHC7, PPP2R1A, ALDOA, DKC1, PIAS3, EIF4A1, RC3H2, MLF2, ACAP2, KIFC1, EXOSC9, AGK, ETFB, LAMB1, CTSA, OCRL, PI4KA, PRORP, FANCD2, HINT1, HMGN2, JTB, KAT2A, ZFYVE9, MICALL1, MAP4K5, USP14, DTX3, MARK3, RANBP2, SPG7, TTC17, RP2, S1PR1, NUP98, EI24, TEAD2, CENPS-CORT, SUPT5H, IVD, NME1, KLHL5, PPM1E, COP1, AURKA, METTL16, TIMM10B, DPP3, INTS8, NUMA1, NECAP2, CCNT2, SELENBP1, ILF2, MRI1, CDCA4, PDF, VPS41, NDUFV2, CDC16, ENO3, THOC3, NIT1, TMEM250, SREBF2, NOCT, RAB5C, YTHDF1, HSPD1, MAT2B, PDGFC, MLXIP, PPP4R3B, ENSA, BCAT2, SDHA, UNKL, RPL3, ZNF326, ATP2C1, TM9SF1, PTAR1, HNRNPC, NME2, SMOC1, USO1, PSMD9, BEX3, TUBGCP3, PIGS, ARPC5L, HPS1, CYB561A3, CCT4, PLK4, PHIP, C19orf53, SLC12A2, PRRC2C, LETMD1, RAB9A, METTL1, OXCT1, NEMF, SAAL1, PELP1, DHX15, MPZL1, FTSJ1, CCNB1, SLMAP, TLE3, HMGA2, THBS1, PRPF8, SIRAL1, GPATCH4, ARFRP1, SMARCAL1, TFRC, DNAJC12, YTHDC1, BAMBI, NCAPH2, GATD1, CD47, PSMB7, FOXP4, RUSC2, SMN2, ZNF337, CEP55, ACOT8, CARM1, RHOT1, DDA1, TMED2, AUP1, NUDT15, MRPL32, CAMLG, GCN1, VDAC3, ZCCHC8, LZTR1, SLC17A9, PRRC2B, RPS9, ZMYM4, CWF19L1, EVI5, MSANTD3, HMGCS1, SPOPL, SECISBP2L, GEMIN2, DONSON, NSMCE1, GIGYF1, MTIF3, IDH3B, ARID1B, RAB28, RASAL2, PCYT2, ARL6IP5, FBXO3, B3GNT2, SLC7A6OS, BOD1L1, MITD1, CREB1, SRA1, STRIP1, C2CD3, UIMC1, SMIM8, SNAPIN, BLOC1S6, CCNQ, RPS8, SLC20A1, BPTF, TSC22D1, OSBPL11, CCND3, BUB3, TIAL1, TRAP1, USP19, DCAF10, ZNF202, TAF1D, TESK1, LRCH4, PTPRM, ACTR3B, ETS1, MOGS, CCNL2, ARRB2, MBNL1, BAG3, PTOV1, SFSWAP, IPO9, LIN9, LTAP1, SPAG9, PRKCSH, DCUN1D4, MCEE, DGAT1, SAE1, CBARP, LRP11, UBA5, NOLC1, FUZ, PRP4K, EEF1AKMT3, TMEM87B, RPL37A, PGAP2, STAT6, CEP43, LRWD1, TLE1, PNISR, CANX, NBPF15, CD151, CCDC97, CMTM3, RSBN1L, ELP2, PRR14, PON2, ABCE1, TRMT1, VEZF1, BRD9, ZSCAN31, GPS1, FAM3A, SF3B1, TANC2, SEMA3B, EIF1AX, PALM2AKAP2, RBL2, RTF2, CTPS1, PCGF5, POLQ, STAG1, ANAPC5, NT5E, ERBIN, GRAMD1A, EXOSC10, RECQL4, TJP1, ACADVL, TPRA1, RETREG2, PNO1, USP10, RPL10, CDKN2AIP, SKP1, HM13, RPRD1B, ZNF805, ZNG1A, SOD2, MFSD12, TSHZ1, RALGAPB, MIX23, PINX1, PNKP, TRIM41, TATDN1, TRIO, FLOT2, KLHL2, NEK9, ZBTB11, SNU13, GMPPA, GDAP2, MAT2A, NAGK, NUP214, MEF2B, RXYLT1, PDLIM5, ELF2, RCC1, CRKL, APRT, TADA2A, POLR3G, ZNF512B, SUMO2, TEDC1, DGCR8, APTX, ID2, STX2, POLR2F, TAOK3, PHF3, YIF1A, TRMT11, C2CD5, DENND4B, PIAS2, GLI4, FAM81A, TP53BP2, RPP14, GABPB1, SNX5, RBM3, GOLPH3L, TPR, SLC41A1, CLASRP, HNRNPL, MAP4, MFSD1, MTDH, COG8, ANAPC1, GBA1, SREK1, GLS, CLSPN, XRCC5, WDR75, STUB1, PIK3R2, MELK, MTMR10, METTL5, SNAPC3, CAVIN3, PDCD2, ERCC2, RPL10A, SGO1, PKD1, SON, ARRDC3, RDH10, VIM, FAM204A, MCTP1, DDAH1, DPH5, SLC9B2, JDP2, RNF213, PIGG, FASTK, SPRY2, INTS4, OXA1L, EPC2, BCL2L12, RNF217, CENPI, CHD1, ETAA1, ZNF226, DAPK3, MATR3, GANAB, CLN3, APEH, ZNF664, ANO10, CTDNEP1, TMTC3, TOM1L1, NAA38, PTCD3, DYNLT1, MMADHC, SYNGR2, TM2D2, ANLN, LRRC41, PTGES3L-AARSD1, ABI2, VCF2, MACROH2A1, SMC4, ACTB, DIDO1, ATP5MK, GALNT2, CPNE2, PRKAR2A, COQ3, PTMS, UTP14C, TREX2, E4F1, FLNA, TMBIM6, VPS35L, TNFAIP2, GLYR1, TEFM, RPL41, JMJD1C, CHID1, SLC19A1, GPC1, DAB2, CNTROB, RNF44, DESI1, STRN4, PDE4D, FYTTD1, IGFN1, SLC3A2, AOPEP, MDFIC, DNAJB12, ARIH1, TOR2A, FERRY3, ADAM15, RB1CC1, URB2, FDX2, LLGL1, RPL13, TPX2, METTL3, RPS3, GGA2, TNIP1, PCBP4, ANXA2, TIMM17B, CHKB, OCIAD1, CIC, MAP4K4, PLEKHM2, UBA1, NFYC, PPP3CB, EXOC3, B4GALT3, FLOT1, WDR77, TFPI, ZNF200, CCDC127, C11orf24, MED6, MOV10, RNF4, UQCRB, QTRT1, ARHGEF39, ARMCX2, NMT2, CTNND1, WRN, LY6E, SPRING1, PHC3, SYBU, MRPL22, BRPF1, CMC2, SUN1, VPS72, TRABD, CXXC1, TIMM50, UNC45A, ATRX, TCERG1, ATP13A1, CCDC77, INTS1, TOMM34, RBM26, TRA2B, MGAT4B, MAD2L1, RABAC1, USP13, ANP32E, COL4A5, IFT22, ZFAND2B, MRPL46, UNC93B1, PAXBP1
Column: pgen.1011363.s007.xlsx-S7_Table-Unnamed_3

Paper: PMC11357089
